Paper: PMC9357702
Source: Rummagene, which extracts columns of genes from supplementary tables. Genes are given as human symbols even where the study used another organism, and not in the table's order.

Column: 41392_2022_1063_MOESM1_ESM.docx-0-Gene
Caption: By analyzing the mRNA levels of 376 genes targeted by ESCC-specific eQTLs, we found **1**  Supplementary materials
Genes (10): RMI2 DSC3 C1QB FCER1G NSUN2 TYROBP HOXC10 TOPBP1 FIGNL1 IGFBP3

Column: 41392_2022_1063_MOESM1_ESM.docx-3-Gene_symbol
Caption: By analyzing the mRNA levels of 376 genes targeted by ESCC-specific eQTLs, we found **1**  Supplementary materials
Genes (505): ACOT7 WDR81 MYBL2 MLEC FOXP4 FLAD1 PSMD9 LRRC59 MAGOH TROAP BEX3 ALYREF ANKRD52 ORC1 HCFC1 MTG1 DOLPP1 LRWD1 MRPS26 PGP PPP4C MRPL28 USP5 RTKN TIMCC LSM7 PRR5 TUBB3 LASP1 SRRT U2AF2 TCF19 DDX49 ALG1 EEF2KMT POC1A RRP9 GLMP KIF18B WDR46 CCT2 ERF UNG FBRSL1 C19orf53 NUDT1 ARMC6 METTL1 SHMT2 ETV4 WDR74 INO80B BRI3BP MTX1 NAB2 CDK5 AP5S1 WRAP53 PFDN6 LAMTOR4 RPS6KA1 RCE1 TSPAN17 DNMT1 E2F1 TLCD1 NUDC MCM6 DNAAF3 EMC9 MCM5 COPRS BOLA2 DNAJA3 SLC25A19 PSMB5 SLX9 DDX39A RTEL1 SIVA1 NOC4L CBX2 MEN1 C21orf58 APEX2 TNK1 SDF2L1 CCDC86 PPM1G MPDU1 GPRIN1 FADD NCKAP5L TACO1 SLC38A7 DLK2 CALML5 IPO4 KHSRP TUFM EPPK1 UBL4A FAM222A MLST8 SF3B4 RPA1 NAT10 PELP1 ERAL1 SDC1 BYSL SLC35B2 SLC25A1 F12 POP7 ZFP69 SPC24 EARS2 TRIP13 TMEM161A UHRF1 SERPINF2 C17orf107 TMEM223 PRR19 TIGD5 BAX PHB2 EHMT2 TARBP2 NAXE INF2 CALR RECQL4 TOR3A EIF4EBP1 ALDH16A1 MRPL11 DNAAF5 E2F2 ZNF488 TMEM70 MEF2B HAUS5 COL4A2 BRMS1 FSCN1 TJAP1 KREMEN2 CTSA HR PGAM5 NUP210 SH3BP1 ZNF205 LMNB2 HAUS8 EIF4A3 STK32C TMEM160 NABP2 SLC19A1 STMN3 DOLK CEP131 SREBF1 ACYP1 EXO5 SMARCB1 C1orf35 NCDN TCOF1 KRT8 NLE1 PPT1 PDXP TOR2A CCDC137 AMH CD40 BANF1 NTHL1 CTPS1 SLC27A3 MCM10 PLK1 ALPP HES6 EIF5A CDCA4 SPNS1 CEBPA ZNHIT2 RFC5 NPRL3 CCDC34 CDT1 B3GNT9 EBNA1BP2 SKP2 CCNO NICOL1 IRX2 DHRS13 UNC93B1 NOC2L STC2 VMA12 SPATA33 CDC20 CHST14 ARHGAP39 CFAP119 EMC8 SLC7A5 CTDNEP1 UBTD1 BOP1 TCTN2 TIGAR GGCX ASF1B DHX9 DGKZ CAMK2N2 TFPT AURKB CYP24A1 CAD APLN ZNF232 TRMT112 ATAD3B KTI12 S100A2 NSUN2 CDC45 FEN1 PKM MSH6 TAF6 DHX16 CLPTM1L PRR7 ZDHHC8 PSRC1 MMP7 NR2C2AP MCM2 C2CD3 MRPL14 NOL6 CDCA5 TXNDC5 GSDMD FBXL6 GMNN GATAD2A MRPL4 DDX28 DCTPP1 LIMK1 IQCE PPP1CA FBXL19 TDP1 TYMS EXOSC3 RANBP1 PSMB10 TUBG1 SAPCD2 TIMELESS ADRM1 WDR90 TELO2 NCLN MNMIP1 COASY POLD1 XXYLT1 BRAT1 MMACHC CLSPN ORAI1 SRC SLC25A10 TONSL MTG2 ATAD3A P3H4 PLXNA1 ADM2 MED10 SPR PUS1 NXPH4 POLR2F HNRNPA2B1 HOXC13 SSRP1 MRTO4 MRPL36 PWP2 NAGPA RAVER1 FDX2 CAPN15 PFN1 TIMM10 ZWINT GFER DTYMK S1PR5 NACC1 RPP40 RUVBL1 MYBBP1A COMMD4 PAQR4 ZDHHC16 C2orf81 GLRX5 RPUSD1 SPIRE2 PROSER2 POLD3 CCHCR1 TRMT61A MRPL2 LAD1 TICRR RNASEH2A BRF1 EFNA4 CPSF4 NOP56 CTNS CCNF POP1 EXOSC4 ABCA12 SLC39A3 NASP SSBP4 PDPN SLC16A3 DVL2 TMEM39B CDK4 SLC10A3 MAGEA4 SCLY MPG MARCKSL1 MRPS12 MPV17L2 SLC25A39 HMGA1 POLR3K NMRAL1 MRPS34 BAK1 FTSJ1 COA7 RPS6KA4 DOHH DHX37 FUS FUBP1 SAC3D1 ZC3H18 RBM19 CHAF1B SAMD1 PLEC CEP72 FKBP4 THOP1 RRM2 LAGE3 MCM7 CAMKK1 PCNA PLPP2 NRM BCL2L12 FRMD8 PKMYT1 RCC1L DHX33 ANKRD39 CHAC2 GADD45GIP1 TOMM40 LSM10 ELOF1 ATP6V0B RUVBL2 SDF4 NME1 LMNB1 TMEM208 CDK2AP1 SUV39H1 MTHFD1 HGH1 SF3A2 ACD SOX15 CARD19 PFAS HNRNPM SMUG1 TMEM102 DUSP9 EMC6 TBC1D10B PRIM1 IQCC RELT CD320 SRSF9 NDUFS6 XYLT2 LRRC45 GDF11 TK1 YDJC REEP4 UMPS MRPL12 ZNF707 APEX1 C1orf216 DDX54 RAI1 TEAD4 KCNG2 CENPA SNRPB AIMP2 MAP6D1 AUNIP SH2B2 PIP4K2C BRD9 NOP2 KRT18 ZNF622 HS6ST1 MRM1 POLD2 NUBP2 SLC25A15 PRPF19 CDK5RAP1 TSPAN1 POP5 RCC1 P2RX5 DPH2 CDC25A HSPE1 SCAND1 MCM4 WDR4 EEFSEC SIGMAR1 FTSJ3 ARRB2 POFUT1 FANCE C1QBP TSFM CHAF1A EIF4G1 KRABD3 GINS2 LPCAT1 PPME1 RAD54L WDR18 ATG101 PDAP1 IFT22 DAZAP1 ACTR5 LPCAT3 SNRNP40 SFPQ SNRNP25 CA9 FARSA MYDGF MTFP1 TSR3 PRKAR1B GPI RIN1 CARD10 GTPBP4 COL9A2 CYP27C1 TRPM2
